Gene lists read by software from the paper's tables and supplementary files (Rummagene). Names were converted to human gene symbols, whatever the organism studied; row order is not kept.

Genes (111): ABCG2 ACAT1 AKT1 ALK ANPEP APH1A AR ARFGAP1 ATM BAX BIRC2 BTK CDK2 CDK4 CERK CERS1 CLK1 CLTA CNR2 CPT1A CSNK1D CTSL CXCR2 CYP17A1 CYP3A4 DAG1 DCLK1 DHX9 DIO2 DRD2 EGFR EHMT1 EHMT2 ERBB2 F2R FAAH FASN FGFR1 FLT1 FLT3 GLI1 GLS HDAC1 HDAC6 HDAC9 HRAS HRH2 HSPA1A HSPG2 IGF1R JAK2 KDM6A KDR KIT KLF5 KPNB1 LYPLA1 MAP2K7 MAPK1 MAPK8 MDM2 MEN1 MET MGMT NAE1 NAMPT NCEH1 NEUROD1 NR1D1 NR1H4 P2RX7 PAK4 PDE5A PDGFRB PDK1 PICK1 PKM PLAUR PLD2 PLK1 PPARA PPP3CA PRAM1 PRKDC PRRT2 PTGS2 PTK2 PTP4A3 RET ROS1 S1PR2 S1PR3 SIRT1 SIRT2 SLC5A1 SPTLC1 SRC STAT3 TACC3 TERT TNKS TRPC6 TSPO TXN UGCG USP10 USP14 USP7 VDR WRN ZHX2
Column: 41523_2024_644_MOESM3_ESM.xlsx-Table_S1-Target

Paper: PMC11130334
